Gene lists read by software from the paper's tables and supplementary files (Rummagene). Names were converted to human gene symbols, whatever the organism studied; row order is not kept.

Genes (6): ACACA, CPT1A, FASN, FDFT1, HMGCR, SCD
Column: main.nxml--Name
Caption: tissue expression analysis which was calculated by the 2−ΔCt. Primer sequences are listed in **Table 2**  The primers used for quantitative PCRcircACACAACACAcircFDFT1circSUCOSREBP-1cFASNSCD1CPT1AHMGCRFDFT1β-Actin

Genes (6): ACACA, FDFT1, FNBP1, RARS2, SUCO, ZNF425
Column: mmc2.xls-Sheet1-source_gene_name

Paper: PMC10511811
